Paper: PMC3720610
Source: Rummagene, which extracts columns of genes from supplementary tables. Genes are given as human symbols even where the study used another organism, and not in the table's order.

Column: oncotarget-04-636.nxml--Unnamed_0
Caption: The first step was to verify the expression status of 30 CTA genes in **1**  Expression of the 30 selected CTA genes in glioblastomas and normal brain controlsCT GenesBRDTCSAG2CTAG1ACT45CXORF61MAGEA2MAGEB4SLCO6A1SPANX N1SPANX N2SPANX N3SPANX N4SSX7MAGEA1MAGEB6BAGESPO11NFX2XAGE1CXORF48SPINLW1FTHL17ROPN1DDX53ZNF165PBKCTCFL*OIP5ACTL8*XAGE3
Genes (23): ACTL8, BAGE, BRDT, CSAG2, CT45A1, CTAG1A, CTCFL, DDX53, EPPIN, FTHL17, MAGEA1, MAGEA2, MAGEB4, MAGEB6, NFX1, OIP5, PBK, ROPN1, SLCO6A1, SPO11, SSX7, XAGE3, ZNF165
